Paper: PMC11304301
Source: Rummagene, which extracts columns of genes from supplementary tables. Genes are given as human symbols even where the study used another organism, and not in the table's order.

Column: ADVS-11-2400560-s001.docx-5-Gene_Symbol
Genes (354): MARK2, GDA, AGAP2, DBN1, ABLIM1, MATR3, SPTBN1, UBA52, ACTN4, HSPA12A, IMMT, CAPZA2, NCAM1, SYN2, FSCN1, LMAN2, HSPA4L, ANK3, CTTNBP2, LUZP1, AGAP3, DPYSL3, HAPLN4, SRGAP3, MYH9, TMOD1, DGKI, CANX, GNAO1, MYH11, KIF5C, USP9X, ATP5F1A, TPM3, BIN1, DGKB, GRIA1, TUBB, GAPDH, PDIA6, SYNGAP1, CS, SCN2A, IQSEC1, SLC4A1, SIRT2, CCDC177, PAM, TRIM28, DGKG, GABARAPL2, NPTN, SBF1, ATP1B1, GPM6A, HNRNPM, ITM2C, SYT1, YWHAQ, PLXNA4, AAK1, RUVBL2, ANKS1B, DLG3, ATP2B1, HSPA9, HSP90AA1, SPECC1, GRIA2, EFHD2, HSPA2, MTCL3, CTNND2, CLIP2, CNP, GNB1, MAPT, ATP2B2, CRMP1, DOCK4, ATP6V1C1, PDHA1, NAPG, STXBP5, ATP6V1A, HOMER1, PHYHIP, NEDD4L, ACTR2, DCTN2, SEPTIN7, WDR7, PDE2A, AP2B1, ICAM5, CLMN, SNAP25, BSN, PPP1R12B, STX1B, ACTBL2, DPYSL2, PPP1CB, PFKM, CRACD, SNCA, SEC23A, GJA1, ACTR3, GNB5, YWHAZ, TRIM3, AMPH, SYT7, EPB41, AP2A1, STRN4, HNRNPK, VAPB, PRDX5, SLC6A11, LGI1, SGIP1, ABLIM2, PSMD2, TUBB3, CEND1, DDX5, TJP1, ARPC4, CLU, ATP8A1, NRSN1, CALM2, ANK2, CDH2, NPTXR, ATP6V0A1, DNAJC6, CAPZB, SLC4A10, MINK1, MBP, CAMKV, GOT2, STRN, GPD2, PLPPR4, PTPRN, B4GALNT1, CAMK2B, SEPTIN9, GPRIN1, IGSF8, SPTA1, BCR, NCKIPSD, WASF1, DNM1L, LRRC7, PACS1, FLII, MAP2K4, DNM1, ALDOA, ATP1A3, ACSL6, KRT6A, ADD2, HK1, ADGRL3, ACTN1, ITM2B, CAMK2A, PPP1R12A, ALDOC, PCBP1, MDH1, PITPNM2, PPP3CA, STXBP1, IDH3A, HNRNPU, PRKCG, SGSM1, FLNA, NEFL, PSD3, RPH3A, MAP2, MTOR, IMPACT, PGRMC1, DNAJA2, EPHA4, ACTR3B, ATP2A2, VGF, CNKSR2, KRT84, ATP1A2, NCKAP1, TUFM, SLC1A2, MAP1A, DMTN, SHANK1, CYFIP2, HSPA5, SRR, RAB14, DDX1, HSPA4, MAP6, RUFY3, TAGLN3, MYL6, NF1, SCG2, PKP4, PALM, CLTC, LETM1, PIP5K1C, CPE, SRGAP2, ARPC1A, DCLK1, ADD3, CPNE6, PRKCB, MYO1C, SLC6A1, SEPTIN5, MAP4, PI4KA, CACNG8, DNAJA3, SH3GL2, PPP2R2A, CAPZA1, HSPA8, CKAP5, BRSK1, LSAMP, ADD1, ATP6V1B2, LINGO1, PPP1R12C, MACF1, SPTB, DMXL2, SLC17A7, SLC2A13, DPP6, PLS3, TUBA4A, SORBS1, RTN4, MYO6, ADGRL1, DST, RYR2, KHSRP, ARPC2, MAPK1, CNTNAP1, AP2A2, USP5, TJP2, DCLK2, SYN1, PPP2R1A, MYO18A, PLP1, PCLO, SPTBN2, GRIN1, GCN1, HSPH1, CLASP2, CNTN1, MYCBP2, TMOD2, NAPB, KIF2A, LTF, NPTX1, NCDN, CTNNB1, SV2B, PTPRS, LGI3, PPP1R9B, MAP7D1, SPTAN1, CACNA2D1, TRIM46, PPFIA3, CASKIN1, PCSK1N, CORO2B, ATP6V0D1, CRYM, SLC8A2, YWHAG, DYNC1H1, PTPRN2, PHACTR1, AP2M1, ELMO2, SV2A, CTTN, SRCIN1, CTNNA2, GSN, LANCL2, NBEA, TUBA1B, SYNJ1, MARK3, HNRNPH1, NSF, PFN2, MYH14, GAP43, RTN1, ANK1, SNAP91, GOT1, ITPKA, SLC7A14, CORO1C, PLEC, MYH10, ACO2, HADHA, GIT1, MAP1B, DLG4, SEPTIN11, SIPA1L1, EPB41L3, SUCLA2, SF3B4, MYO5A, PRKCE, TWF2, DDX17, ZC2HC1A, TWF1, YWHAH, EIF5A, HSP90AB1
